Source: Rummagene, which extracts columns of genes from supplementary tables. Genes are given as human symbols even where the study used another organism, and not in the table's order.

Genes (14): CSF2 CXCR4 FGF21 IL10 MMP16 MMP17 MMP19 MMP24 NOS2 PDGFC PIK3R5 PLAU SLC2A3 TIAM1
Column: ijms-24-16102.nxml--Symbol
Caption: upregulation and activation of STAT3, MYC, CDC25A, and BCL2 is shown (Figure 7 and **Table 7**)  The table presents a systematic analysis of the diverse functions of STAT3 signaling based on RNAseq data and IPA Core analysis. It highlights roles of STAT3 signaling in cellular processes such as proliferation, survival, and differentiationAnti-ApoptosisSTAT3Stat3-Stat3CytokinereceptorJAK2SRCTYK2Stat3-stat3ERK ½RASGrowthfactor receptorGrowth factor receptorMapkkinaseCDC25AJNKP38MAPKBCL2MLKMAP2K1/2RAC1RAF1CDKN1AMYCPIM1Transcription

Genes (17): BCL2 CDKN1A CISH JAK2 MAP3K13 MAPK8 MYC NDUFA13 PIAS3 PIM1 PTPN2 PTPN6 RAC1 RAF1 SRC STAT3 TYK2
Column: ijms-24-16102.nxml--From_Molecule_s

Genes (45): ACTR2 ACTR3 AFDN AKT1 ARHGAP35 ARHGEF17 BAIAP2 CDC42 CDH1 CDH2 CRK CTNNB1 CTNND1 DIAPH1 DLL1 ECT2 EGFR FARP2 FER FGFR1 FYN IGF1R IQGAP1 LIMK1 MAGI1 MAGI2 MET NF2 PRKAA1 PTEN PTPA RAC1 RAPGEF1 RHOA SNAI1 SNAI2 SRC STK11 TIAM1 TNS1 VAV2 VCL WAS WASF1 YAP1
Column: ijms-24-16102.nxml--To_Molecules

Genes (13): BCL2 CDC25A CDKN1A JAK2 MAP3K13 MAPK8 MYC PIM1 RAC1 RAF1 SRC STAT3 TYK2
Column: ijms-24-16102.nxml--To_Molecules_s

Paper: PMC10671441
